Paper: PMC9035872 (part 3 of 4)
Gene lists read by software from the paper's tables and supplementary files (Rummagene). Names were converted to human gene symbols, whatever the organism studied; row order is not kept.

Column: DataSheet_4.xlsx-GSE45164-GPL571-significant-DEG-Gene_symbol
Caption: filtering criteria revealed a total of 127 upregulated and 59 downregulated significant DEGs ( **Supplementary Data Sheet 4**)  Click here for additional data file
Genes (1458): AAMDC, ABCA1, ABCC4, ABCD4, ABCE1, ABHD5, ABI3BP, ACACB, ACADL, ACOT7, ACOT9, ACOX1, ACOX2, ACP1, ACSBG1, ACSF2, ACSM3, ACSS3, ACTA2, ACTMAP, ACTR2, ACTR3, ACTR5, ACYP1, ADA, ADAM10, ADAM17, ADAM22, ADAMTS2, ADAMTS9, ADAMTSL3, ADCY2, ADGRA2, ADGRG2, ADGRL3, ADH1B, ADH6, ADIPOR1, ADK, AFF2, AGA, AGFG1, AGFG2, AGPAT1, AGPS, AGTR1, AHCTF1, AHSA1, AIDA, AIFM1, AK1, AK2, AK5, AK6, AKR1B10, ALCAM, ALDH3A2, ALDH7A1, ALDOB, ALK, AMBRA1, AMD1, AMMECR1, AMPD2, AMT, ANGPTL2, ANK2, ANKH, ANKRD17, ANXA1, ANXA7, AP1S2, AP2B1, AP3B1, AP3S1, APAF1, API5, APLP2, APMAP, APOC1, APOD, APOM, APPBP2, AQR, ARF4, ARF6, ARFGEF1, ARHGAP10, ARHGAP24, ARHGAP33, ARHGEF17, ARHGEF2, ARHGEF40, ARID5A, ARL6IP5, ARMC1, ARPC1A, ARPC2, ARPC5L, ARRB1, ASCC3, ASIC1, ASMTL, ASPA, ASPM, ATAD2, ATG10, ATG12, ATG3, ATG5, ATN1, ATP10D, ATP1A1, ATP1A2, ATP1B1, ATP1B3, ATP2A2, ATP2B1, ATP6AP2, ATP6V0A4, ATP6V1B2, ATP6V1C1, ATP6V1D, ATP6V1G1, ATP8A2, AURKA, AURKB, AVEN, B4GAT1, BAALC, BACE2, BACH2, BAZ1A, BBS1, BBS10, BCAM, BCL11A, BCL2, BCL2L2, BCL7A, BECN1, BGN, BICD2, BIRC5, BMAL2, BMP7, BMPR1A, BNC2, BORA, BTBD18, BTG3, BUB3, BZW1, C11orf68, C14orf132, C14orf93, C1QTNF1, C1orf115, C2CD3, C2orf68, C4BPA, C6, C6orf62, C7, CA12, CA2, CA5B, CAB39, CACFD1, CACNA2D2, CACNB3, CACTIN, CACYBP, CALHM2, CAMKMT, CANX, CAP1, CASK, CASP1, CASP3, CASP4, CAST, CBFA2T3, CBR1, CCDC51, CCKBR, CCL13, CCL16, CCL27, CCNA2, CCNB1, CCNB2, CCNE1, CCNO, CCT2, CCT5, CD1C, CD200, CD34, CD44, CD47, CD58, CD93, CDC20, CDC25B, CDC27, CDC42, CDC50B, CDC5L, CDC6, CDH17, CDK1, CDK10, CDK7, CDKN3, CDV3, CEACAM6, CEACAM7, CENPF, CENPN, CENPU, CEP104, CEP162, CEP43, CEP55, CEP68, CERS4, CFH, CFLAR, CGA, CHCHD7, CHGA, CHI3L1, CHIC2, CHRD, CHRDL1, CHST11, CIB1, CIRBP, CKAP2, CKAP5, CKS1B, CKS2, CLC, CLCA2, CLDN8, CLDND1, CLEC4E, CLIP3, CLTC, CLU, CLXN, CMAS, CNN1, CNNM2, COA4, COL14A1, COL21A1, COL9A2, COLEC10, COPB1, COPB2, COPS3, COPS8, CORO1C, CORO2B, CPA2, CPS1, CRABP2, CRAT, CRY2, CSE1L, CSNK1A1, CSRP2, CSTB, CSTF2T, CSTPP1, CTBS, CTDSP1, CTDSP2, CTDSPL, CTF1, CTIF, CTPS1, CTPS2, CTSB, CTSC, CTSE, CTSF, CTSS, CUEDC2, CUL1, CUL2, CUL9, CUX2, CX3CL1, CXCL13, CXCL8, CYB5R4, CYC1, CYCS, CYFIP2, CYLC1, CYLD, CYP1A2, CYP27A1, CYP2B6, CYP2C9, CYP3A4, CYP3A43, CYP4A11, CYP4B1, DAAM2, DACT1, DAPK1, DAZAP2, DBN1, DBR1, DCC, DCHS1, DCLK1, DCN, DCTD, DDAH1, DDX1, DDX18, DDX21, DDX27, DDX39A, DDX3X, DECR2, DENND1A, DERL1, DESI1, DESI2, DGCR2, DGKI, DHRS7, DHX15, DIAPH1, DIDO1, DIMT1, DKK2, DKK3, DLAT, DLC1, DLD, DLGAP5, DLK1, DMD, DNAJA3, DNAJB1, DNAJB6, DNAJC10, DNAJC12, DNAJC15, DNAJC9, DNAL4, DNM1L, DNMT1, DONSON, DPP6, DPT, DPYSL2, DPYSL3, DR1, DRD1, DSC2, DSC3, DSG1, DSG3, DTWD1, DTX4, DTYMK, DUSP2, DUSP7, DVL2, DYNC2LI1, DYNLT1, ECM2, EDAR, EDNRB, EED, EEF1D, EFCAB11, EFEMP1, EFEMP2, EFHC1, EFHD1, EFNB3, EFS, EGR3, EHBP1L1, EHF, EID1, EIF2B2, EIF2S1, EIF2S2, EIF3A, EIF3I, EIF3L, EIF4A3, EIF4E2, EIF4H, EIF5, EIF5B, ELAPOR1, ELL2, EMC8, EMID1, EMP2, EMX2, ENGASE, ENOSF1, ENTREP1, EPAS1, EPB41L1, EPB41L3, EPM2A, EPPK1, ERBB2, ERBB4, ERG, ERGIC2, ERO1A, ERP44, ESR1, ESRRG, ETFA, ETS2, ETV5, EVC, EZH1, FA2H, FABP5, FAF2, FAHD2A, FAM117A, FAM120A, FAM13A, FAM162A, FAM174B, FAM234B, FAN1, FANCI, FAR2, FAS, FASTKD1, FAXDC2, FBLN1, FBLN2, FBXL2, FBXO9, FBXW2, FCGBP, FCGR2A, FCGR3B, FCGRT, FEN1, FGF13, FGF5, FGF9, FGFR1, FGFR2, FHL1, FKBP10, FLRT3, FNDC4, FNTA, FOLR1, FOSB, FOXM1, FRAS1, FRYL, FRZB, FTO, FUT4, FXYD3, FXYD6, FZD1, FZD10, FZD4, FZD7, G3BP1, GABARAPL1, GABBR2, GABRB1, GABRG2, GAD2, GADD45B, GAK, GAL, GALNT1, GALNT6, GAPVD1, GART, GAS2, GATA3, GATA6, GDI2, GDPD5, GFRA1, GGPS1, GHITM, GHR, GJB3, GK, GLI1, GLIPR1, GLP1R, GLRB, GLRX3, GM2A, GMPR, GNA15, GNAI3, GNAS, GNB1, GNG11, GNG12, GNG5, GOLGA5, GOT2, GPC3, GPC4, GPD1, GPD1L, GPRC5B, GPSM2, GRB2, GRM1, GRPEL1, GSK3B, GSN, GSPT1, GSTA1, GSTM2, GSTM4, GSTM5, GSTP1, GTF2H1, GTPBP4, GULP1, GYG1, GYPB, GYS1, HADH, HAO2, HAT1, HCCS, HCFC1R1, HCFC2, HDAC1, HDAC5, HEATR1, HEPH, HES1, HEXIM1, HFE, HIC2, HIF1A, HLF, HMGB1, HNRNPA0, HNRNPD, HNRNPU, HOXC11, HOXC4, HPS5, HR, HSD11B1, HSD17B8, HSD3B1, HSP90AA1, HSPA1L, HSPA4, HSPA4L, HSPA5, HSPA6, HSPA9, HSPB1, HSPB3, HSPD1, HSPH1, HTATIP2, HTT, IARS2, ICA1, ID4, IDH3A, IDH3B, IFI16, IFI44, IFNA14, IFNGR1, IFT38, IGFBP5, IK, IL11RA, IL13RA1, IL1A, IL1RN, IL36G, IL4R, IL5RA, IL7R, ILF3, IMPA1, ING4, INHBC, INTS6, INTS8, IPCEF1, IPPK, IQGAP1, IQSEC1, IRAK1, ISG15, ISLR, ITCH, ITGA6, ITGA7, ITGBL1, ITIH5, ITM2A, ITPK1, IVD, JAK1, KALRN, KCMF1, KCNIP1, KCNJ15, KCNK1, KCNMB1, KCNMB4, KCNV1, KCTD13, KDELR2, KDM4B, KDM6A, KIAA0040, KIAA1549L, KIF11, KIF14, KIF20A, KIF23, KIF2C, KLF5, KLF7, KLHL22, KLHL26, KLHL3, KLK13, KMT2D, KMT5A, KPNA1, KPNA2, KPNA4, KPNB1, KRT16, KRT2, KRT24, KRT35, KRT6A, KRT6B, KRT85, KRTAP1-1, KRTAP1-3, KRTAP4-7, KRTAP5-8, KRTAP9-9, KYNU, LAD1, LAMB2, LAMC3, LAMP2, LARP4B, LARP7, LDAH, LDB3, LDHA, LDLR, LGALS8, LGR4, LGR5, LHPP, LHX2, LIG4, LIMA1, LIMS2, LIPA, LMO3, LMOD1, LPCAT3, LPIN2, LRIG1, LRP4, LRRC59, LRRC61, LRRFIP1, LRRFIP2, LRRN3, LRRTM2, LSM5, LTB4R, LUC7L3, LUZP1, LYN, LYPLA1, LYST, MACF1, MADD, MAFB, MAGED2, MAGEH1, MALL, MALT1, MAN2A1, MAP1A, MAP2K1, MAP3K5, MAP3K7, MAP4, MAP4K4, MAP4K5, MAP7, MAPK6, MAPKAP1, MAPRE1, MARK3, MARK4, MBD2, MBD3, MBD4, MBNL1, MBP, MCF2L, MCFD2, MCM10, MCM3, MCM4, MCUB, MDH1, MDH2, MED14, MED16, MED6, MED8, MEGF6, MELK, MEOX2, MEP1B, METAP2, MFAP4, MFF, MFN1, MGAT2, MGP, MIA3, MIER2, MKI67, MKS1, MLANA, MLEC, MLLT3, MLX, MMADHC, MMP1, MMP19, MMP3, MOB1A, MOG, MPDZ, MPPED1, MPZL1, MPZL2, MREG, MRPL13, MRPL17, MRPL18, MRPL3, MRPL35, MRPL42, MRPL9, MRPS15, MRPS31, MRPS7, MRTO4, MSMB, MSRA, MSRB2, MSX1, MT1X, MTCH2, MTDH, MTF1, MTX2, MVB12B, MX1, MXRA5, MXRA7, MXRA8, MYC, MYCN, MYH11, MYH14, MYO15B, MYO1B, MYO5A, MYO6, MYOF, MYOZ3, N4BP1, NAA15, NAA35, NAA60, NAALAD2, NAB1, NAB2, NAP1L3, NAPG, NCAM1, NCAPD2, NCAPG, NCBP1, NCK1, NCKIPSD, NCOA3, NDC1, NDC80, NDN, NDNF, NDRG4, NDUFS1, NDUFV2, NELFCD, NELL2, NEU3, NFATC2IP, NFIB, NFKB2, NFYB, NIPA2, NISCH, NKTR, NMD3, NMI, NMNAT2, NMRK1, NMT1, NMT2, NOL7, NOLC1, NOP16, NOS1, NOVA1, NPEPPS, NPL, NPM1, NPY1R, NR1H3, NR3C2, NR4A1, NR4A2, NR4A3, NRIP1, NRP2, NRXN3, NTRK3, NTS, NUAK1, NUFIP1, NUMA1, NUP205, NUP37, NUP50, NUP85, NUP98, NUSAP1, NXN, NYNRIN, OAS1, OAS2, OAS3, OBSL1, OGN, OLAH, OLFML1, OPHN1, OR7C2, ORMDL2, OSBPL3, OSGIN2, OSR2, OSTF1, P2RY14, P4HTM, PACRG, PACS2, PAFAH1B1, PAICS, PAK2, PALS1, PAMR1, PANX1, PAPOLA, PAPOLG, PARD3, PARVA, PASK, PATZ1, PBX3, PBXIP1, PCGF2, PCMT1, PCSK2, PDCD5, PDCD6IP, PDE1C, PDE4D, PDE8A, PDE8B, PDGFD, PDGFRL, PDIA6, PDLIM3, PDS5A, PDS5B, PDZK1, PDZK1IP1, PDZRN3, PEBP1, PECAM1, PECR, PELI2, PEMT, PERP, PEX11A, PEX13, PFDN2, PGAM1, PGAP1, PGAP3, PGF, PGK1, PGM3, PHC1, PHGDH, PI3, PID1, PIGF, PIGZ, PIK3C2G, PIK3CA, PIP, PIP4K2B, PIP5K1B, PITPNA, PITX1, PKIG, PLAG1, PLBD1, PLD1, PLIN1, PLK1, PLOD2, PLPPR1, PLSCR1, PNN, PNO1, PNP, PNPLA2, PNPLA4, POLR3G, PON2, POU2F3, POU6F1, PPA1, PPFIBP1, PPIA, PPIC, PPIF, PPIG, PPM1H, PPOX, PPP1R2, PPP1R7, PPP2R5C, PPP2R5E, PPP4R1, PPP6C, PRC1, PRDX1, PRDX2, PRDX4, PRELP, PRKAR1A, PRKAR1B, PRKCI, PRKD1, PRKDC, PRNP, PRPF40A, PRPSAP2, PRR3, PRRC2C, PSD3, PSMA1, PSMA3, PSMA4, PSMA5, PSMA7, PSMB2, PSMB5, PSMB7, PSMC2, PSMD1, PSMD11, PSMD12, PSMD14, PSME3, PSME4, PTBP3, PTCH1, PTEN, PTGER4, PTK2, PTP4A1, PTP4A2, PTPN11, PTPN12, PTPRC, PTPRR, PTPRT, PTTG1, PXDC1, PYGL, PYHIN1, QKI, QRSL1, QTMAN, RAB14, RAB15, RAB1A, RAB22A, RAB27A, RAB2A, RAB31, RAB8A, RABIF, RAD17, RAD23B, RAD50, RAD51C, RAD54L2, RAI2, RALB, RALBP1, RAMP1, RAN, RANBP1, RANBP2, RANBP9, RAP1GDS1, RAP2B, RARA, RARB, RASL11B, RBM25, RBM8A, RBMS1, RC3H2, RECK, REEP5, RELN, RER1, RFC5, RGS13, RGS20, RHCG, RHOQ, RHOT1, RHOT2, RIOK3, RIT1, RNASE4, RNASEH1, RNASEH2A, RNF13, RNF5, ROPN1B, RPA1, RPGRIP1L, RPL15, RPL26L1, RPL37A, RPN1, RPN2, RPRD2, RPS28, RPS6KB1, RPS9, RRAS2, RRBP1, RRM1, RRM2, RRP15, RRS1, RSRC1, RSRC2, RTCA, RUNX1T1, S100A12, S100A2, S100A4, S100A7, S100A8, S100A9, S100B, SALL2, SAMD9, SAP18, SARS2, SAT1, SCAF11, SCAMP1, SCD5, SCFD1, SCGB1D2, SCGB2A2, SCLY, SCP2, SDC2, SDHB, SEC11A, SEC23B, SEC24A, SEC31B, SELENBP1, SEMA3G, SEMA4C, SEMA4F, SEMA5A, SENP5, SEPHS1, SERBP1, SERHL2, SERINC3, SERPINA5, SERPINB1, SERPINB13, SERPINB3, SERPINB4, SESN1, SET, SETMAR, SF3A2, SFI1, SFPQ, SGCD, SGCG, SGSM2, SH2B2, SH3BP5, SH3GL3, SH3GLB1, SH3TC1, SH3TC2, SHANK2, SHC1, SIDT2, SIRT3, SKIC3, SLC13A3, SLC16A1, SLC17A7, SLC1A3, SLC22A17, SLC24A1, SLC25A28, SLC2A1, SLC30A3, SLC30A5, SLC38A1, SLC38A2, SLC39A6, SLC4A4, SLC6A16, SLC7A9, SLCO1A2, SLCO4C1, SLIT3, SLPI, SMARCA2, SMARCC2, SMARCD2, SMC2, SMC4, SMC6, SMG6, SMYD2, SNAI2, SNAP29, SNAPC1, SNED1, SNRNP25, SNRNP27, SNRPA1, SNW1, SNX1, SNX24, SNX5, SOBP, SOCS2, SORBS1, SORBS2, SOX10, SOX13, SP110, SP4, SPAG9, SPG21, SPRR1A, SPRR1B, SPRR2B, SPSB3, SPTBN1, SPTLC1, SPTLC2, SRCAP, SRGAP3, SRGN, SRP54, SRP72, SRPX, SRR, SRRM2, SRSF1, SRSF10, SRSF3, SRSF4, SRSF5, SRSF7, SSB, SSH1, SSPN, SSR1, SSTR2, SSX2IP, STAG2, STAT1, STAT3, STK24, STMN2, STRADA, STUM, SUB1, SUSD6, SV2B, SVEP1, SYK, SYN2, SYNCRIP, SYNGR1, SYT17, TAB2, TACC3, TAF12, TAF1C, TAF6L, TAGLN3, TANK, TBC1D13, TBC1D16, TBC1D22A, TBC1D5, TCF12, TCF3, TCF7L1, TCF7L2, TCN1, TCTN1, TCTN2, TCTN3, TDRD7, TELO2, TET1, TFAP2B, TFDP1, TFE3, TFRC, TGFA, TGFB1I1, TGFB3, TGM1, THOC2, THRA, THTPA, TIMM22, TK2, TLE2, TLN2, TM9SF2, TM9SF4, TMBIM6, TMCO1, TMED10, TMED2, TMEM100, TMEM126B, TMEM165, TMEM248, TMEM35A, TMEM41B, TMEM70, TMEM87A, TMEM8B, TMEM97, TMOD1, TMPRSS11D, TMPRSS4, TMX1, TNFAIP8, TNFRSF21, TNMD, TNN, TNPO3, TNS1, TOP1, TOP2A, TOR1B, TP53, TP53BP1, TP53I11, TPBG, TPD52L1, TPM1, TPX2, TRA2B, TRAM1, TRAPPC3, TRAPPC9, TRIB2, TRIM14, TRIM2, TRIM8, TRIP12, TRIP13, TRNAU1AP, TSC22D1, TSHR, TSPAN4, TSPAN7, TSPYL2, TSR1, TTC12, TTC28, TTLL4, TUBA1A, TUBA1C, TUBB6, TUBG1, TUBGCP5, TWIST1, UBA6, UBAP2L, UBE2C, UBE2D3, UBE2D4, UBE2G1, UBE2I, UBE2J1, UBE2K, UBE2L3, UBE2N, UBE2Q1, UBR5, UBXN4, UCHL3, UCP2, UGCG, UGT2B28, ULBP2, UMPS, UPP1, URI1, USO1, USP14, USP29, UST, UTP6, VAMP3, VAMP7, VANGL1, VDAC1, VDR, VEGFA, VEZF1, VGLL3, VIPR1, VRK2, VSNL1, VTCN1, VWA5A, WBP4, WDR13, WDTC1, WIF1, WIPI1, WIPI2, WSB1, WSB2, WWP2, XAB2, XAF1, XPOT, XYLT2, YBX1, YES1, YIPF6, YKT6, YWHAB, YWHAH, YWHAQ, YWHAZ, YY1, ZBTB24, ZBTB39, ZC3H15, ZHX2, ZKSCAN4, ZKSCAN7, ZKSCAN8, ZMPSTE24, ZNF135, ZNF185, ZNF189, ZNF207, ZNF286A, ZNF287, ZNF324, ZNF329, ZNF331, ZNF358, ZNF443, ZNF444, ZNF493, ZNF507, ZNF528, ZNF552, ZNF580, ZNF587B, ZNF629, ZNF747, ZSCAN18, ZSCAN26, ZSCAN31, ZWINT

Column: DataSheet_4.xlsx-GSE53462-GPL10558-Sig-DEG-Gene_symbol
Caption: filtering criteria revealed a total of 127 upregulated and 59 downregulated significant DEGs ( **Supplementary Data Sheet 4**)  Click here for additional data file
Genes (2380): A1BG, AACS, AADAC, AAK1, AAMDC, AASDHPPT, ABCA2, ABCA3, ABCA5, ABCA7, ABCA8, ABCA9, ABCB1, ABCF2, ABCG4, ABHD12B, ABHD14B, ABHD6, ABI3BP, ABLIM1, ABR, ACACB, ACAD8, ACAD9, ACADVL, ACCS, ACER1, ACO2, ACOT11, ACOT7, ACP1, ACSBG1, ACSS1, ACTL6A, ACTR1B, ACTR3, ACTR3B, ACVR1B, ACVR2A, ACYP2, ADAM17, ADAM22, ADAP2, ADCY9, ADD1, ADD3, ADGRA2, ADGRB1, ADGRG1, ADGRG2, ADGRL3, ADH1A, ADH1B, ADH4, ADHFE1, ADI1, ADISSP, ADTRP, AEBP1, AFF1, AFF3, AFMID, AGAP3, AGAP9, AGFG2, AGMAT, AGPS, AGTR1, AGTRAP, AHCYL2, AHDC1, AHNAK, AHNAK2, AIF1L, AIM2, AK2, AKAP12, AKR1B10, AKR1B15, AKT1, ALDH1L1, ALDH2, ALDH3A2, ALDH3B2, ALDH4A1, ALDH5A1, ALG3, ALKBH8, ALOX12, ALOXE3, ALPI, ALX1, AMMECR1, AMOT, AMY1A, AMY1B, AMY1C, ANG, ANGPTL1, ANGPTL5, ANK2, ANK3, ANKFN1, ANKK1, ANKRD22, ANKRD35, ANKRD53, ANKRD9, ANLN, ANO1, ANO8, ANO9, ANTXR1, ANXA11, ANXA2R, ANXA9, AP1B1, AP1M1, AP2A1, AP2A2, AP5B1, APC2, APCDD1, APH1A, APOC3, APOD, APP, APPL2, APTX, AQP1, AQP5, AQP9, AR, ARAP1, ARB2A, ARHGAP10, ARHGAP12, ARHGAP31, ARHGAP32, ARHGAP35, ARHGEF10, ARHGEF10L, ARHGEF12, ARHGEF15, ARHGEF16, ARHGEF28, ARHGEF3, ARHGEF37, ARHGEF5, ARID4A, ARL1, ARL14EP, ARL4A, ARMC1, ARMC5, ARMC6, ARMCX1, ARNT2, ARPC1A, ARPC2, ARPC5, ARPP19, ARSF, ASAP3, ASB16, ASB6, ASB8, ASF1B, ASGR2, ASH1L, ASIP, ASMTL, ASPA, ASPHD2, ASPM, ASPRV1, ATAD2, ATAD3B, ATF5, ATG12, ATG2A, ATG9B, ATL1, ATOH8, ATP13A5, ATP1A2, ATP1B4, ATP2A2, ATP2B4, ATP2C2, ATP4B, ATP6V0A1, ATP6V0A4, ATP6V0D2, ATP6V1C2, ATP7A, ATP8B2, ATRAID, ATXN2L, ATXN7L3B, AUNIP, AURKA, AURKAIP1, AURKB, AXIN2, AZGP1, B2M, B3GAT1, B3GNT5, B4GALT1, B4GALT2, B4GAT1, BAG6, BAIAP2, BANF2, BAX, BBLN, BBOX1, BBS1, BBS2, BCAS3, BCL11A, BCL2, BCL2L12, BCL2L2, BCL6, BCO1, BCR, BDKRB1, BEND5, BEST2, BEX3, BGN, BHLHE41, BIRC5, BIVM, BLMH, BNC2, BNIPL, BOC, BOLA2, BORA, BORCS6, BPIFC, BPNT2, BPTF, BRIX1, BRS3, BSDC1, BST2, BTBD16, BTC, BTF3, BTG2, BTG3, BUB1, BZW1, C10orf95, C11orf52, C12orf57, C19orf12, C1QL1, C1QL2, C1QTNF4, C1QTNF7, C1QTNF9B, C1orf116, C1orf21, C1orf210, C20orf96, C2CD2, C2CD2L, C2CD4C, C3, C3orf18, C3orf52, C5orf46, C8orf76, C9orf152, C9orf40, CA11, CA13, CA6, CABIN1, CABLES1, CACNA1H, CACYBP, CADM1, CADM3, CALCOCO1, CALML4, CAMK1D, CAMK1G, CAPN3, CAPN5, CAPNS2, CAPS, CAPZA1, CARD9, CARHSP1, CASP6, CASZ1, CAT, CBS, CBX3, CBX7, CCDC102A, CCDC146, CCDC167, CCDC183, CCDC3, CCDC51, CCDC60, CCDC80, CCDC85A, CCDC97, CCL13, CCL14, CCL27, CCL3, CCL3L1, CCL3L3, CCL5, CCM2, CCNA2, CCNB1, CCNB2, CCND1, CCNE1, CCNG2, CCNT2, CCSER2, CCT3, CD1A, CD1B, CD1E, CD200R1, CD24, CD34, CD38, CD40, CD44, CD7, CD96, CD99, CD99L2, CDC20, CDC25A, CDC25B, CDC42EP1, CDC45, CDC7, CDCA2, CDCA4, CDCA5, CDCA7, CDCA8, CDCP1, CDH22, CDH3, CDHR1, CDIP1, CDK1, CDK5R1, CDKN2A, CDKN2B, CDKN2D, CDKN3, CDSN, CDT1, CEBPA, CELSR3, CENPA, CENPE, CENPK, CENPL, CENPM, CENPN, CENPW, CEP15, CEP55, CEP68, CES1, CES3, CES4A, CETN1, CFAP20, CFAP251, CFAP68, CFD, CFH, CFL1, CFL2, CGN, CGNL1, CHADL, CHAF1B, CHD8, CHEK1, CHI3L1, CHMP2A, CHN1, CHP2, CHPT1, CHRDL1, CHRM1, CHRM2, CHRNA5, CHRNE, CHST1, CIC, CILP, CIMAP1D, CIRBP, CITED2, CKAP2, CKAP2L, CKS1B, CKS2, CLASP1, CLCA2, CLCF1, CLCN1, CLDN1, CLDN3, CLDN7, CLDN9, CLEC2A, CLEC2D, CLEC3B, CLIC4, CLIP2, CLIP4, CLK4, CLMP, CLN6, CLN8, CLSTN1, CLUH, CMA1, CMC2, CMPK1, CMSS1, CMTM3, CMTM6, CMYA5, CNGB1, CNIH2, CNN2, CNNM4, CNOT12, CNOT9, CNRIP1, CNST, CNTLN, CNTN3, COA3, COA6, COBL, COG5, COL11A2, COL14A1, COL23A1, COL4A1, COL6A5, COL8A2, COLGALT1, COMMD2, COMMD4, COMMD8, COMP, COPS8, CORO2B, COX11, CP, CPE, CPEB1, CPEB4, CPED1, CPM, CPOX, CPQ, CRACDL, CREB5, CREBBP, CREBRF, CRIM1, CRIP1, CRIP2, CRTAP, CRY2, CRYAB, CS, CSDE1, CSF3R, CSHL1, CSNK1D, CSNK2A2, CSRNP3, CST6, CSTPP1, CT55, CTDNEP1, CTDSP1, CTDSP2, CTNNB1, CTNNBIP1, CTPS1, CTRB2, CTSH, CTSL, CTSW, CXCL1, CXCL5, CXCL8, CXXC5, CYB561, CYB561A3, CYB561D1, CYB5R3, CYB5R4, CYBA, CYBRD1, CYP1B1, CYP26B1, CYP2J2, CYP2U1, CYP2W1, CYP3A5, CYP4A11, CYP4B1, CYP4F12, CYP4F22, CYP4X1, CYP51A1, CYTH3, DAAM1, DAAM2, DACT1, DACT2, DAG1, DAPK2, DAPL1, DAZ2, DCAF11, DCAF13, DCAF16, DCBLD1, DCHS1, DCLK1, DCN, DCT, DCUN1D5, DDAH1, DDAH2, DDB1, DDB2, DDIAS, DDR1, DDX39A, DEFB103A, DEFB4A, DEGS1, DEGS2, DEK, DENND1A, DENND2A, DEPTOR, DGCR2, DGKA, DHCR24, DHCR7, DHRS4, DHX15, DIXDC1, DKK2, DKK3, DLG2, DLGAP4, DLGAP5, DLK2, DLX2, DLX3, DMKN, DNAJB11, DNAJB2, DNAJC13, DNAJC14, DNAJC21, DNAJC4, DNAJC9, DNASE1L2, DNM1, DNMT1, DOCK1, DOCK9, DOK4, DONSON, DORIP1, DPH2, DPH3, DPT, DPYSL2, DRC7, DSC1, DSC2, DSG1, DSG3, DSTYK, DUSP12, DUT, DVL2, DYDC2, DYNC1H1, DYNC2I2, DYNLRB1, DYNLRB2, DZANK1, E2F3, E2F4, E2F7, EAF1, EBF1, EBNA1BP2, ECE2, ECM2, ECT2, EDN3, EDNRB, EEF1A1, EEF1A2, EEF1E1, EEF2K, EEIG1, EEPD1, EFCC1, EFEMP1, EFHB, EFHD1, EFNB3, EFS, EGLN3, EGR2, EGR3, EIF3B, EIF3F, EIF3L, EIF3M, EIF4B, EIF4E3, EIF4EBP1, EIF5B, ELAPOR1, ELAVL3, ELF3, ELF4, ELL2, ELL3, ELMO2, ELMOD1, ELN, ELOVL1, ELP5, EMID1, EMILIN3, EMX2, ENDOV, ENHO, ENO1, ENPP3, ENTPD2, ENTREP1, EOGT, EP300, EPB41, EPHA8, EPHB1, EPHB3, EPHB6, EPHX1, EPHX2, EPN2, EPOR, EPS8L1, EPSTI1, ERBB2, ERI1, ERI3, ESPN, ESRRG, ESYT2, ETFB, ETV5, EVC, EVPL, EXD3, EXO1, EXO5, EXOSC10, EXOSC3, EXPH5, EXTL3, EZH2, F10, F11R, F13A1, F2R, F8A1, FAABTP, FAAH, FAAP24, FABP5, FAHD2B, FAIM2, FAM107A, FAM117A, FAM120AOS, FAM131A, FAM13A, FAM167A, FAM177A1, FAM180A, FAM180B, FAM199X, FAM20C, FAM219B, FAM234A, FAM234B, FAM53B, FANCD2, FANCG, FANCI, FARSB, FAXC, FAXDC2, FBLIM1, FBLN1, FBLN2, FBLN5, FBLN7, FBRS, FBRSL1, FBXL14, FBXL16, FBXL6, FBXO16, FBXO17, FBXO31, FBXO5, FBXW7, FBXW9, FCER1A, FCF1, FCGBP, FCHO1, FCMR, FCN3, FDXACB1, FEN1, FGD5, FGF22, FGFBP2, FGFBP3, FGFR2, FGFR3, FGFRL1, FGL2, FHL1, FHOD3, FIMP1, FIRRM, FIS1, FKBP1A, FKBP7, FLG, FLG2, FLII, FLNC, FLRT3, FLT3LG, FNDC5, FNTB, FOSL1, FOXC2, FOXM1, FOXN2, FOXN3, FOXQ1, FPR1, FRAT1, FREM1, FRG2C, FRMD4A, FRMD6, FRMPD1, FRZB, FSTL4, FTO, FXYD1, FXYD2, FXYD5, FXYD6, FYCO1, FYN, FZD1, FZD4, FZD6, FZD7, G3BP1, GAB2, GABARAPL1, GAL3ST4, GALNT11, GALNT15, GALNT16, GALNT6, GAMT, GAN, GAPDHS, GART, GAS1, GAS2, GAS2L1, GAS6, GAS7, GATA2, GATA3, GATM, GBP6, GCLC, GCNT2, GCOM1, GDE1, GDF10, GDPD4, GDPD5, GFPT1, GFPT2, GFRA1, GFRA2, GFRA3, GGA2, GGH, GGT6, GHDC, GHR, GID4, GINM1, GINS2, GINS3, GINS4, GIT1, GJB2, GJB4, GJB6, GJD3, GKN2, GLB1L2, GLCCI1, GLDN, GLI1, GLI2, GLI3, GLMN, GLRB, GLT8D1, GLYR1, GMFB, GNA12, GNA13, GNAT1, GNG13, GNG2, GNL2, GNL3, GNLY, GNPNAT1, GNPTAB, GOLIM4, GON7, GPC1, GPC3, GPCPD1, GPD1, GPLD1, GPNMB, GPR15LG, GPR19, GPR27, GPR63, GPRC5D, GPRIN2, GPT, GPT2, GRAMD4, GRK4, GRM4, GRN, GSDMA, GSE1, GSN, GSPT1, GSR, GSTA2, GSTA3, GSTM1, GSTM3, GSTM5, GSTP1, GSTT2, GTF2IRD2B, GTF3C1, GTPBP4, GTPBP8, GTSE1, GUCA2A, GULP1, GZMB, HADHB, HAMP, HAP1, HAUS1, HBA1, HBA2, HBB, HBP1, HCFC1R1, HCN2, HCN3, HCN4, HDAC1, HDAC5, HDAC7, HDC, HEATR1, HEATR3, HECTD4, HENMT1, HEPH, HERC5, HES2, HFM1, HHAT, HIF1A, HIGD1A, HIP1, HIP1R, HIPK1, HIPK2, HJURP, HLA-G, HLF, HMGB2, HMGCS2, HMGN1, HMMR, HNRNPC, HNRNPCL3, HNRNPH1, HNRNPK, HOPX, HOXA6, HOXB6, HPDL, HPRT1, HPSE2, HRCT1, HS1BP3, HS3ST3A1, HS3ST6, HSBP1, HSD11B1, HSD11B1L, HSD17B13, HSD17B4, HSD17B8, HSP90B1, HSPA12A, HSPA12B, HSPA1L, HSPA4, HSPB1, HSPB2, HSPB7, HSPE1, HSPH1, HYI, ID1, ID4, IDE, IDO2, IER3IP1, IFFO2, IFI16, IFI30, IFI6, IFRD2, IFT25, IGBP1, IGF2, IGFL1, IGSF1, IKZF4, IL12RB2, IL17C, IL17D, IL17RE, IL20, IL20RB, IL34, IL36B, IL37, IL38, IL6ST, IL7, IL9, ILKAP, IMPA1, INF2, INHBB, INMT, INS, INSM1, IQSEC2, IRS1, ISG15, ISG20, ISM1, ITGB5, ITGBL1, ITIH5, ITM2B, ITPR2, ITPRIPL2, ITSN1, JAG2, JAK1, JAM3, JUND, KANK1, KANK2, KANK3, KAT6A, KAT6B, KAT8, KATNIP, KAZALD1, KCND3, KCNE1, KCNG1, KCNJ12, KCNJ13, KCNK4, KCNK7, KCTD12, KCTD2, KCTD20, KDM5C, KHDC1L, KHSRP, KIAA0319L, KIF11, KIF13B, KIF1A, KIF1B, KIF1C, KIF20A, KIF20B, KIF23, KIF26A, KIF2C, KIF3C, KIF4A, KIFC1, KIR2DL4, KIRREL3, KIT, KITLG, KLC1, KLF13, KLF2, KLF4, KLHL5, KLK1, KLLN, KMT2A, KPLCE, KPNA2, KPRP, KREMEN1, KREMEN2, KRT15, KRT16, KRT17, KRT18, KRT2, KRT23, KRT28, KRT3, KRT31, KRT33A, KRT6B, KRT6C, KRT72, KRT77, KRT80, KRTAP10-11, KRTAP10-2, KRTAP17-1, KRTAP19-4, KRTAP19-5, KRTAP5-1, KRTAP5-2, KYNU, L1CAM, LAD1, LAIR1, LAMA2, LAMB2, LAMB4, LAMC3, LAMTOR4, LANCL1, LARP6, LATS2, LBH, LCE1A, LCE1B, LCE1C, LCE1D, LCE1E, LCE1F, LCE2A, LCE2B, LCE2C, LCE2D, LCE4A, LCE5A, LCE6A, LDAF1, LDHAL6A, LEPR, LETMD1, LGI3, LGI4, LGMN, LGR4, LGR6, LIAT1, LIFR, LIMS1, LIMS2, LIPK, LIPM, LIPN, LIPT1, LMF1, LMNB1, LMNB2, LMNTD2, LMO3, LONRF1, LOXL4, LRBA, LRIG1, LRP1, LRP10, LRP4, LRR1, LRRC2, LRRC71, LRRC75B, LRRC8A, LRRN4CL, LRWD1, LSM5, LSM7, LSP1, LTAP1, LTBP3, LTBP4, LTC4S, LUC7L3, LY6G6C, LY6G6D, LYLDT1, LYPD2, LYPD6B, LYPLA1, LYRM9, LYZ, LZTS1, MACF1, MACROD1, MAD2L1, MAD2L2, MADD, MAG, MAGED4B, MAGI1, MAMDC2, MAN1C1, MAN2A2, MAOB, MAP1A, MAP1S, MAP2K5, MAP3K11, MAP4K2, MAPK15, MAPK6, MAPRE1, MAPT, MARK2, MAST3, MAT1A, MATN2, MB, MBD3L1, MBNL2, MBTPS1, MCC, MCF2L, MCL1, MCM10, MCM2, MCM3, MCM4, MCM5, MCM6, MCM7, MCTS1, MCUB, MDP1, ME2, MED1, MED22, MED27, MEF2C, MEFV, MEGF6, MEGF8, MEIS2, MELK, METTL4, METTL9, MEX3D, MFSD6, MGAT3, MGAT5B, MGP, MGRN1, MIA, MICB, MICU1, MIGA2, MIIP, MIMS1, MIPEP, MISP3, MKI67, MLANA, MLH3, MLKL, MMP23B, MMP24, MMP27, MND1, MOB2, MORN4, MPC1, MPDZ, MPHOSPH6, MPZL1, MPZL2, MRAP2, MRGBP, MRGPRD, MRPL13, MRPL19, MRPL50, MRPL52, MRPS17, MRTO4, MSH6, MSMO1, MSRB2, MSRB3, MT1X, MTCH1, MTFP1, MTFR1, MTFR2, MTHFD2, MTMR3, MTMR6, MTPAP, MTPN, MTUS1, MTX1, MTX2, MUC15, MUC6, MUC7, MXD4, MXRA5, MXRA7, MXRA8, MYADM, MYCN, MYEOV, MYH11, MYH14, MYL4, MYL5, MYO18A, MYO1B, MYO1C, MYO7B, MYOF, MYOM2, MZT1, N4BP2L1, N4BP3, NAA20, NAA50, NAALADL1, NABP1, NACAD, NACC2, NAE1, NAF1, NALF2, NANS, NAP1L3, NBL1, NBPF1, NBPF11, NCAN, NCAPG, NCBP1, NCCRP1, NCK2, NCOR1, NCOR2, NDC1, NDC80, NDFIP1, NDN, NDNF, NDRG2, NDRG4, NDUFA11, NDUFB10, NDUFV3, NEFL, NEIL2, NEK2, NELFE, NETO2, NFE2, NFIB, NFIC, NFIX, NFKBIZ, NGB, NHSL3, NICOL1, NIP7, NIPA2, NIPAL3, NIPSNAP3A, NISCH, NIT1, NKD2, NKIRAS2, NLGN1, NLRP1, NMB, NMD3, NME2, NMNAT3, NNAT, NOC3L, NOCT, NODAL, NOL10, NOL12, NOL3, NOP10, NOP14, NOP56, NOTCH4, NOTO, NPIPA1, NPR2, NPTX2, NQO1, NR2C2, NR2F2, NR3C2, NRG2, NRIP1, NRIP3, NRSN2, NRXN2, NT5DC1, NTN1, NTN4, NTRK2, NUAK1, NUCKS1, NUDT15, NUF2, NUMA1, NUP210, NUP54, NUP62, NUPR1, NUSAP1, NVL, NXPH3, NXT1, NXT2, NYNRIN, OAS1, OASL, OAT, OCA2, OCIAD2, ODF2L, OGFOD1, OGFOD3, OIP5, OLFM2, OLFML1, OLFML2A, OPLAH, OR1J1, OR1L8, OR1N1, OR2A1, OR2A14, OR4C13, OR4D6, OR52B6, OR52D1, ORAI1, ORAI3, ORC1, ORC6, ORMDL3, OS9, OSBPL1A, OSBPL5, OSCP1, OSR1, OSTC, OTP, OTUB1, OTUD6B, OTX1, OXSR1, P2RX6, P2RX7, P2RY14, P2RY2, P3H3, PABPC3, PACRG, PACSIN2, PADI1, PAFAH1B3, PAFAH2, PAICS, PALM, PAMR1, PANK1, PAPOLA, PAPSS1, PAQR4, PAQR7, PARD3, PARD6G, PARP9, PARPBP, PATL1, PATZ1, PAX9, PBK, PCBP2, PCDH1, PCDH12, PCDH19, PCDH20, PCDH7, PCDHB16, PCDHB2, PCDHB5, PCDHGA5, PCED1B, PCGF2, PCGF3, PCMTD1, PCNA, PCNX1, PCOLCE2, PCYOX1, PDCD10, PDCD5, PDCD7, PDE2A, PDE4A, PDGFRB, PDGFRL, PDK4, PDLIM7, PDPN, PDSS1, PDZD2, PDZD4, PEDS1, PELI3, PEPD, PER1, PERP, PFDN5, PFKFB4, PGAM1, PGAM4, PGAP3, PGK1, PGM2, PGM5, PHACTR3, PHF19, PHF2, PHF24, PHKA1, PHKG1, PHRF1, PHYHD1, PHYHIP, PI3, PID1, PIDD1, PIGA, PIGU, PIGX, PIK3C2B, PIK3C2G, PIK3CB, PIK3IP1, PIK3R1, PIK3R6, PILRA, PINK1, PIP5K1C, PITPNB, PITX1, PKD1, PKDCC, PKIA, PKMYT1, PKNOX2, PLA2G4F, PLA2R1, PLAC9, PLAGL1, PLAU, PLAUR, PLBD2, PLCD3, PLCH2, PLEKHA1, PLEKHA6, PLEKHG6, PLEKHH1, PLEKHN1, PLK1, PLK4, PLLP, PLOD2, PLP1, PLPP1, PLPP3, PLPP7, PLSCR1, PLXDC2, PMEL, PMM2, PMP22, PNKD, PNP, PNPLA1, PNPLA2, PNPLA7, POC1A, PODN, PODXL, POLDIP3, POLE2, POLE3, POLR1G, POLR2H, POLR2J2, POLR3F, POLRMT, POM121L12, POMC, POU2F3, POU3F1, PPARGC1B, PPFIBP1, PPFIBP2, PPIAL4G, PPID, PPIH, PPIL1, PPIL2, PPIL3, PPL, PPM1A, PPP1R13B, PPP1R13L, PPP1R14A, PPP1R14C, PPP1R16A, PPP1R1B, PPP1R7, PPP4R1, PRAC2, PRAMEF10, PRC1, PRCC, PRDM2, PRDX4, PRELID3A, PRELID3B, PRELP, PRIM1, PRIM2, PRKACG, PRKCE, PRKCSH, PRKD1, PRKDC, PRMT3, PRODH, PRPS2, PRPSAP2, PRR11, PRR14L, PRR32, PRRC2B, PRRT3, PRUNE2, PSAPL1, PSENEN, PSMG1, PSMG4, PSORS1C1, PSORS1C2, PSPC1, PTCH1, PTGDR2, PTGER2, PTGER3, PTGES3, PTGIS, PTGS1, PTH1R, PTK6, PTMA, PTMS, PTP4A2, PTP4A3, PTPA, PTPN21, PTPRA, PTPRF, PTPRU, PTTG1, PUDP, PUM3, PURA, PWWP2B, PXMP4, PYGB, PYROXD2, QNG1, QPCT, QPRT, RAB11FIP3, RAB11FIP4, RAB23, RAB3IL1, RAB40C, RAB5B, RAB7B, RABGEF1, RABGGTB, RABL2A, RACGAP1, RAD21, RAD51AP1, RADIL, RAE1, RAI2, RALGPS1, RAN, RANBP1, RANBP10, RAP2C, RAPGEF4, RARA, RASA3, RBBP8, RBM28, RBM48, RBMS1, RBMX2, RBP4, RCAN2, RCAN3, RCC1, RDH10, RECK, RECQL5, REEP5, RELN, REPIN1, RETSAT, RFC3, RFC4, RFWD3, RFX2, RGMB, RGPD1, RGS11, RGS22, RHCG, RHOQ, RHOT1, RIOK3, RMI1, RNASE1, RNASE4, RNASEH2A, RND2, RNF125, RNF126, RNF135, RNF150, RNF19A, RNF24, RNF43, RNF44, RNH1, ROPN1, ROPN1B, RORA, RORC, RPL13, RPL29, RPL34, RPL36, RPL36A, RPL39L, RPL4, RPN2, RPP21, RPP40, RPRML, RPS15, RPS21, RPS24, RPS27L, RPS28, RPS6KL1, RPS7, RPTOR, RRM2, RRP36, RRP7A, RSAD1, RSPH1, RSPO1, RTCA, RTEL1, RTN1, RTN2, RTN4, RTN4RL1, RTP2, RUMY4, RUNX1T1, RUSC2, RUVBL1, RXRA, RXRG, S100A11, S100A12, S100A2, S100A4, S100A7, S100A7A, S100A8, S100P, S1PR5, SACK1A, SACK1F, SAMD5, SAP18, SAP30, SAP30L, SAPCD1, SASH1, SASH3, SBDS, SBSPON, SCARA3, SCARA5, SCARB1, SCARF2, SCD, SCEL, SCGB1D2, SCLY, SCNM1, SCNN1A, SCNN1B, SCP2, SCRG1, SCRT1, SCUBE2, SDC2, SDHAF3, SDS, SEC14L5, SEC61A1, SEC61G, SEL1L3, SEMA3C, SEMA3G, SEMA4A, SEMA4F, SEMA5A, SEMA6A, SEMA6B, SEPSECS, SERF2, SERGEF, SERHL2, SERINC3, SERP2, SERPINA12, SERPINB1, SERPINB13, SERPINB3, SERPINB9, SERPINF2, SERPING1, SERTAD4, SESN1, SETBP1, SF3B6, SFXN1, SGCG, SGO1, SGPP2, SGSH, SGSM1, SGTA, SH2D5, SH3BGRL2, SH3GLB2, SH3KBP1, SHC2, SHC4, SHF, SHROOM3, SIAE, SIDT2, SIGLEC14, SIPA1L2, SIPA1L3, SIRPA, SIRT4, SIVA1, SKA1, SKA2, SKA3, SKIC3, SKP2, SLAMF6, SLBP, SLC11A2, SLC13A1, SLC18A2, SLC19A3, SLC20A1, SLC24A4, SLC25A12, SLC25A16, SLC25A19, SLC25A20, SLC25A28, SLC25A29, SLC25A37, SLC25A47, SLC25A48, SLC26A6, SLC26A9, SLC27A1, SLC27A6, SLC28A1, SLC2A1, SLC2A10, SLC2A12, SLC2A6, SLC2A7, SLC2A9, SLC38A10, SLC39A2, SLC39A3, SLC41A1, SLC41A3, SLC45A2, SLC45A3, SLC45A4, SLC46A2, SLC47A1, SLC52A3, SLC61A1, SLC67A1, SLC71A1, SLC71A2, SLC7A2, SLC7A5, SLC7A8, SLC8A3, SLC9A4, SLC9A9, SLCO1A2, SLCO3A1, SLIT2, SLIT3, SLITRK4, SLK, SLURP1, SMAD3, SMARCA2, SMARCA5, SMARCC2, SMARCD3, SMC1A, SMC4, SMIM12, SMIM3, SMO, SMOC2, SMPD1, SMPD3, SMPDL3A, SMYD2, SNCA, SNRNP200, SNRPA1, SNRPB, SNRPD1, SNRPE, SNRPN, SNTB1, SNX1, SNX10, SNX15, SNX18, SNX21, SNX4, SNX5, SNX6, SOD2, SOD3, SORBS1, SORBS3, SORCS2, SOX10, SOX21, SOX7, SP5, SPAG16, SPC24, SPC25, SPCS2, SPCS3, SPEM1, SPIN4, SPINT1, SPP1, SPPL3, SPRR2A, SPRR2B, SPRR2F, SPRY1, SPTAN1, SPTBN1, SPTBN2, SPTSSB, SREBF1, SRM, SRSF10, SRSF11, SS18, SSC5D, SSPN, ST3GAL4, ST6GALNAC6, ST8SIA1, STAG3, STARD5, STAT5A, STAT5B, STIL, STIM1, STIP1, STK26, STK35, STK40, STMN2, STMN3, STRN3, STXBP6, SUCLG2, SUMO2, SUOX, SUSD2, SV2B, SVBP, SVEP1, SYBU, SYNCRIP, SYNE2, SYNGR1, SYNM, SYT17, SYTL1, TACC2, TACC3, TADA2B, TAF1B, TAF7, TAF8, TANC1, TANK, TAP2, TBATA, TBC1D14, TBC1D17, TBC1D24, TBC1D2B, TBC1D9B, TBCCD1, TBL1X, TBX15, TCEAL3, TCEAL9, TCERG1, TCF12, TCF3, TCF7L1, TCF7L2, TCTN2, TDG, TDO2, TDRD7, TEAD4, TECPR1, TEDDM1, TEF, TEKT3, TENM4, TES, TEX11, TEX261, TEX30, TFAP2B, TFB2M, TFDP1, TFF3, TGFBR3, TGIF1, TGM2, TGM3, TGM5, TGS1, THEMIS2, THRA, THSD4, THYN1, TIMELESS, TIMP2, TIMP3, TIPE1, TIPE3, TIPIN, TIPRL, TK1, TKFC, TLCD1, TLE2, TM4SF19, TM7SF2, TMBIM6, TMC8, TMCC2, TMCO1, TMED10, TMED5, TMEM100, TMEM102, TMEM109, TMEM116, TMEM125, TMEM134, TMEM14A, TMEM156, TMEM165, TMEM167A, TMEM18, TMEM185A, TMEM217, TMEM219, TMEM266, TMEM43, TMEM45A, TMEM51, TMEM63C, TMEM68, TMEM69, TMEM70, TMEM86A, TMEM8B, TMEM94, TMOD1, TMPRSS6, TMSB4X, TMTC1, TMTC3, TNFRSF19, TNFSF12, TNFSF9, TNMD, TNNC1, TNPO1, TNRC6A, TNS2, TNS3, TOB1, TOM1, TOMM40, TOMM5, TONSL, TOP2A, TOPBP1, TP53, TP53BP2, TP53I3, TP53INP2, TPBG, TPM3, TPPP, TPRG1, TPSAB1, TPSB2, TPSG1, TPX2, TRA2B, TRAFD1, TRAPPC12, TRAPPC6A, TRAPPC9, TRIM2, TRIM29, TRIM47, TRIM63, TRIM7, TRIM8, TRIP13, TRMT1, TROAP, TRPV6, TSC22D3, TSEN15, TSHZ1, TSLIG3A, TSLP, TSPAN1, TSPAN10, TSPAN13, TSPAN18, TSPAN7, TSPOAP1, TSPYL2, TSR2, TST, TTC7B, TTF2, TTK, TTYH1, TTYH2, TUB, TUBA1B, TUBA1C, TUBA3D, TUBB3, TUBGCP5, TUT1, TWSG1, TXNDC17, TXNDC9, TXNIP, TYMP, TYMS, TYR, TYRO3, U2AF1, U2AF2, U2SURP, UACA, UAP1, UBA6, UBE2C, UBE2F, UBE2Q2, UBE2T, UBE2V2, UBL3, UBN2, UBQLN1, UBR4, UBTD1, UBXN1, UBXN6, UBXN7, UCK2, UFM1, UGT1A6, UGT3A2, UHMK1, UHRF1, ULK4, UNC13A, UNC5B, UNC93A, UPP1, UQCRH, USB1, USF1, USF2, USH1G, USP13, USP2, USP47, USP54, USP7, UST, VAMP2, VASH2, VASN, VAT1, VCAM1, VEGFA, VEGFB, VILL, VIM, VIT, VMA22, VMP1, VN1R2, VPS13D, VPS36, VPS37A, VPS37D, VPS39, VPS51, VPS72, VSIG8, VSTM4, VTI1B, VWA5A, VWA5B1, WBP1L, WDR27, WDR4, WDR77, WFDC5, WFIKKN1, WFS1, WLS, WNK1, WNK2, WNT16, WNT3A, WNT5B, WNT7B, WSB1, WSB2, WWP2, XKR4, XPC, XPR1, XXYLT1, YEATS4, YES1, YPEL2, YPEL3, YWHAH, YWHAQ, YY1, ZBTB16, ZBTB20, ZBTB3, ZBTB46, ZBTB47, ZBTB7C, ZC2HC1A, ZC3H10, ZC3H14, ZC3H18, ZDHHC11, ZDHHC3, ZDHHC6, ZFHX3, ZFP36L2, ZFP41, ZFP82, ZFYVE21, ZG16B, ZKSCAN1, ZMIZ1, ZMYND11, ZMYND8, ZNF135, ZNF219, ZNF256, ZNF266, ZNF331, ZNF34, ZNF366, ZNF385A, ZNF395, ZNF423, ZNF425, ZNF429, ZNF471, ZNF48, ZNF496, ZNF518B, ZNF573, ZNF574, ZNF593, ZNF607, ZNF626, ZNF629, ZNF644, ZNF649, ZNF667, ZNF706, ZNF765, ZNF768, ZNF775, ZNF787, ZNF84, ZNG1A, ZSCAN18, ZSCAN2, ZSWIM8, ZWINT, ZXDA
